Paper: PMC8990845
Gene lists read by software from the paper's tables and supplementary files (Rummagene). Names were converted to human gene symbols, whatever the organism studied; row order is not kept.

Column: fpls-13-757077.nxml--Abbreviation
Genes (6): GRHL3 NAA50 OCA2 EEF1A2 GNAS GSR
